Gene lists read by software from the paper's tables and supplementary files (Rummagene). Names were converted to human gene symbols, whatever the organism studied; row order is not kept.

Genes (10): HBB ENO1 UGP2 CNDP2 LDHB ANXA5 XDH ALB GSN MDH1
Column: BCPT-131-487.nxml--Downregulated_proteins
Caption: iTRAQ proteomic analysis detected 143 proteins (≥**2**)  List of differentially expressed proteins in cells isolated from human breastmilkGeneANXA2LYZFASNSELENBP1PGDPLIN3SCP2

Genes (7): SCP2 PGD LYZ ANXA2 SELENBP1 PLIN3 FASN
Column: BCPT-131-487.nxml--Unnamed_2
Caption: iTRAQ proteomic analysis detected 143 proteins (≥**2**)  List of differentially expressed proteins in cells isolated from human breastmilkGeneANXA2LYZFASNSELENBP1PGDPLIN3SCP2

Paper: PMC9827846
